Paper: PMC11471255
Gene lists read by software from the paper's tables and supplementary files (Rummagene). Names were converted to human gene symbols, whatever the organism studied; row order is not kept.

Column: mmc2.xlsx-HD-Unnamed_0
Genes (652): SRXN1, CLEC10A, ZIC3, CRHR1, LHX5, MAG, VCAM1, KLF4, FOXD1, CPXM1, S100A10, RETN, PLAC8, GJB1, ALX4, FMOD, TMPRSS4, CSN1S1, FAM180A, AREG, INHBC, FCN1, GJB2, COL3A1, POF1B, GPC6, LOC102723996, SLC16A12, KRT18, FOXD2, SCIN, TAS2R46, MEOX2, SPMIP10, HAND2, NKX2-5, TBX18, CLEC7A, IQGAP2, CCN4, MYH1, IL17RB, SPATA19, C2CD4D, SLC22A2, S100A7, ADAMTS2, ANKS4B, TWIST1, TNFAIP3, OSR1, SCGN, ZIC1, SLC38A4, BMP4, FIGNL2, CERCAM, ADGRG3, SLC47A1, TMEM236, APOA2, GPR4, SHOX, NLRP6, RANBP3L, KCNK18, CNP, NLRP2B, CLIC1, BMP5, CD177, OR2L2, HOXB7, SGK2, ALOX15B, CEACAM4, DCN, FMO2, ANPEP, ANGPTL2, UROC1, IL1R2, POU4F2, IGFBPL1, GADL1, MNX1, BEND2, HSPA1A, IL9, GCGR, TUBB4A, FAM167B, COL6A3, MGAM, TFEC, OR52A5, SYT2, CLEC4E, APOBEC3A, H2BC5, RASSF9, CD86, SHOX2, CYP4B1, SEMA3E, SLPI, FOLR2, HOXA11, GPR34, TACSTD2, OGN, GATA3, CXCL8, DUSP1, C5AR1, NME1-NME2, DAO, RBBP8NL, CDC50B, MMP19, CLEC1A, ECM2, TSLP, COL1A1, GLI1, GPD1, KCNE4, SIGLEC1, BDKRB1, SLC17A3, SLC7A2, ANXA3, OR3A2, ACADL, WNT6, SLC34A3, TNFAIP8, HOXD8, F13A1, EGFLAM, AFAP1L1, GPR171, PAQR5, LYZ, MMP9, RNASE2, TBX5, TFAP2B, GPRC5A, GOLGA6L24, WDR64, GATA1, FCER2, FOXI2, SSTR5, PROK2, CYP2A6, PHLDB2, MLPH, SLC6A13, FNDC11, NOXO1, MBP, FBLN1, KCNJ13, KDF1, MS4A4A, AVP, REN, FCER1A, SCART1, PROKR2, CYP1B1, NKAIN1, GRIFIN, HOXD13, MAB21L4, ESRP2, SRPX2, VNN2, ITGBL1, IGF2BP2, CEBPD, GADD45B, COL2A1, HOXC4, FKBP5, IL1RN, LYVE1, ACKR4, PAQR6, PTGER2, CLEC2B, PTGDR, VSIG8, CD8B, ITGA10, TMEM139, TUBB3, IL18R1, FOLR3, OPALIN, IRAK3, VIM, SLC5A3, SLC38A2, LOC122526780, C9orf152, LCK, TNFRSF10D, GJA4, GYPC, LRRC72, PTPRH, GDNF, SPTLC3, CD209, SLC6A20, LHCGR, LBX1, FER1L6, CTSS, SIX2, KCNJ15, OTP, PITX1, AOX1, HOXC12, HSPB9, MSX1, BICDL2, RGS1, PMEL, S100A8, LILRA5, STRA6, FAM20A, MT1E, SLAMF6, CLEC4D, TMEM278, CXCL13, MRC1, CCR2, DSC3, IL18RAP, PDF, CD48, KRT19, NT5C1A, HOXD1, KLF5, ADGRG2, KANK2, CRYGN, MSR1, WNT16, EGFL6, C3AR1, CFAP47, LDB3, MTHFS, FPR2, MAP1LC3C, AKR1C2, TTC29, MAGEA12, TMEM92, NXPE1, S100A9, SIX1, HOXC6, OLFML2A, PLEKHG4B, S100P, TMEM125, STEAP4, FFAR2, TLR7, LMX1B, CXCL3, TP53TG5, OR2K2, LEPR, VSIG4, LDLRAD2, CXCL1, TFPI, FCN3, VAMP8, TDRD15, CCKAR, CLIC3, KLHL6, ADTRP, CD200R1L, GJC2, PF4, CLDN7, ANO2, PDGFD, MYBPH, SLCO4A1, TBC1D10C, BMP6, FYB1, FCGR2B, CXCR1, CHRND, HAND1, CPZ, COL8A1, GPC3, MT1M, NID1, CCR9, CARNS1, F10, KRT7, GABRR2, RNASE6, TBX10, CLIC6, CCDC188, HOXB6, PLN, MT1H, C8orf90, TFF3, UHRF1, CHD9NB, TRPM1, TMEFF1, AZGP1, FOXC1, PRG4, ANGPT2, ANKUB1, DNAJC5G, HOXA5, PPP1R14A, MCEMP1, TEKT4, SCARA5, SERPIND1, ENOSF1, GDF15, PERP, SERPINA5, TNIP3, FOXA1, REP15, CYP3A5, RPRML, TMEM160, NICOL1, CA14, TNFRSF11B, CRABP2, CXCL2, SLC39A12, RGS18, CD163, TP53INP2, FCGR3B, IRF8, IL18, LOC102723553, SLC9A2, MS4A6A, LBP, FOLH1, THSD4, PDLIM1, FRZB, TM4SF1, FXYD4, NPFFR2, GLP1R, NEUROG2, DSP, HOXB2, NPHS1, TLX1, ID3, MT2A, PCK1, SYK, TLR5, DDIT4, PLBD1, TFPI2, HCAR3, COL1A2, PLA1A, TMEM71, SLC6A3, MRAP, CLCA2, CMTM5, CXCR4, MOBP, RIPK4, HOXC10, ARHGEF35, SAMSN1, MCOLN3, HIGD1B, CFH, PBOV1, BPI, IL17REL, ECEL1, MT1A, EDN2, ADAMTS4, HOXD9, UGT3A2, CCL20, MMRN1, OLAH, ADH1B, LOC102724159, PPBP, TES, HOXD10, PGR, MOG, MT1X, PCOLCE, UCN2, FFAR1, CES1, GOLGA6L7, KDR, B4GALT1, TUBAL3, CR1, PPIC, CAPN3, DHRS9, TGFBR3, GSTA1, MPZL2, MRLN, GPR183, S100A12, PTPRC, DIO3, LRG1, C1QTNF8, CPVL, LBX2, FAM90A20, EMP3, GSX1, KLHDC7A, GSDMC, IL6, LILRB5, SLC26A2, KIAA1210, NFKBIA, KLK1, HOXB9, C6orf118, SLC26A7, PROKR1, MAFF, GAS1, GRIN3B, OMD, ZG16B, WFIKKN2, P2RY8, SLFN11, MT1F, PRDM6, GEM, DNASE1L3, DAPP1, DPEP1, IL2RA, KRT31, S100A11, HSD11B2, CD3E, TP63, DSG2, DMRTC1B, FZD2, IL2RG, SLC22A6, PKP2, FGL2, UBL4B, AGTR1, TMEM72, SCNN1A, B3GNT8, DCDC2C, SOCS3, SPDYE2, PITX2, MS4A7, VNN1, SYNGR4, LRRC26, SEC14L3, FOXC2, OLFML1, GLDN, HOXA9, CLEC4F, ADH1C, CD69, PKHD1L1, MUC6, FCGR2A, MYOG, NDNF, LHX1, JAML, MFAP2, UPK1B, CLEC12A, MARVELD3, HOXA10, TBX15, PRRT1B, LEFTY2, NPBWR2, RBM47, OR1F1, C7, CST7, FXYD5, AKR1C1, S100A4, JCHAIN, H4C14, CCL26, OTOG, SYTL4, ALOX5AP, IGF2, NCF2, CIMAP2, DOK2, SLC13A4, SULT1B1, SLC22A8, CD300LG, CXCL6, H1-2, MT1G, PTGFR, ZFP36, CXCR2, SOST, DEFB1, ARHGAP42, PF4V1, TH, CD302, PAX1, GABRE, P2RX2, TMEM171, MARCO, C10orf53, CDK2, CRABP1, BARX1, FRG2B, SMAGP, SLC22A3, HOXC13, BNC2, HRH4, TMEM235, HOXA13, ANXA2, TRIP10, SLC5A5, CPXM2, SLAMF1, ESM1, HSD3B1, TLR2, NIPAL4, TLR8, SLC4A1, SIX6, MMP8, LCN10, ANGPTL5, GPX8, RIPOR3, SMTNL2, ALPK2, CASP4, SV2C, NFE2, LRRN4CL, COL6A2, TSPAN15, KCNK17, CEMIP, RHO, EPPIN, INMT, KCNH4, CPA5, ZFP57, DMBT1, FABP1, FMO1, OSR2, GOLGA6A, TMEM100, B4GALNT2, NUTM2A, FAM180B, FEZF1, FA2H, UPK3B, MS4A4E, CEACAM3, HLA-DMB, CTSV, SMIM32, CEACAM8, SETSIP, ACKR3, KRT40, INSRR, TSKU, LCN6, ADAM28, BCL2A1, TGFBR3L, PRRG4, SRGN, PRELP, CDC20B, EVI2B, ADAMDEC1, MGP, PLA2G2A, CYTIP, PLSCR2
